Source: Rummagene, which extracts columns of genes from supplementary tables. Genes are given as human symbols even where the study used another organism, and not in the table's order.

Genes (187): ACSS3, ADGRB3, ADK, AFF1, ANKS1B, ANO4, ARAP2, ARB2A, ARHGAP22, ARHGAP42, ARHGAP6, ARSB, ASPNAT, ATP11A, B3GALT5, BTBD3, CA8, CACNA2D1, CADM2, CALCR, CAMK1D, CARD11, CCDC59, CCDC91, CCSER1, CD7, CDC42EP3, CDH12, CDH19, CDH20, CDH4, CDH7, CDK5RAP2, CELF5, CELSR1, CFAP61, CHCHD3, CHMP4B, CHRM2, CIBAR1, CMC1, CMTM8, CNKSR2, CNTN5, CNTNAP2, CNTNAP4, CORIN, CPNE4, CPNE8, CRHR2, CSMD1, CSRNP3, CTNNA3, CTNND2, CYYR1, DCHS2, DENND5A, DERA, DLG2, DNAH5, DNAH9, DOCK1, DPP10, DPYD, EFHC1, EFHC2, EIF2D, EIPR1, ELAPOR2, EPHA6, EPHB6, EPHX4, ERC2, ERICH1, EVA1A, EXOC4, EYS, FAM107B, FARS2, FBN1, FBXO15, FBXW7, FCHSD2, FHIT, GAD1, GBE1, GNAT3, GPC5, GRAMD1C, GRID2, GUCY1B1, GULP1, HAS2, HECW1, IL17REL, INSC, ITGA9, ITGBL1, KCNH7, KCNIP4, KCNJ6, KDM4C, KDR, KHDRBS2, KIAA0825, KIF24, KLF7, LHFPL3, LINGO2, LITAF, LRRC4C, MANEA, MARCHF1, MEGF10, MGAT5, MOCOS, MRPS14, MRPS30, MSRA, MYO16, NAALADL2, NALF1, NEBL, NKAIN2, NOP14, NRXN3, NT5C3A, OSBPL10, PANX2, PCBP2, PCDH9, PCLO, PDGFC, PDZRN4, PIGN, PLCL2, PLSCR5, PLXNA4, PPFIBP2, PPP2R2C, PRKN, PRMT8, PTPRB, RASGEF1B, RELN, RFC3, RIT2, ROBO1, ROBO2, ROR2, SEMA5B, SERPINA10, SH2D1B, SLC10A7, SLC22A13, SLC2A12, SLC6A15, SMIM28, SMYD3, SNTG2, SPAG16, SPON1, SPTLC3, STXBP5, SUGCT, SV2C, SYN3, TAF3, TANK, TBC1D5, TBX15, TENM1, THAP5, THSD4, THSD7A, THSD7B, TMCC3, TMEM207, TMEM233, TMPRSS7, TMTC2, TPK1, TRDN, TRIM2, TRPC4, TSNARE1, ZFAT
Column: 41598_2023_34520_MOESM2_ESM.xlsx-All_gallus-Unnamed_18
Caption: identified, and these sequences were present only in red junglefowl and its subspecies (Table **S2**)  Supplementary Information 2

Paper: PMC10164170
